Paper: PMC6063301
Source: Rummagene, which extracts columns of genes from supplementary tables. Genes are given as human symbols even where the study used another organism, and not in the table's order.

Column: msy094.nxml--Candidate_Gene
Caption: Megakaryoblastic leukemia (translocation) 1 (MKL1), and Growth factor receptor bound protein 2 (GRB2) genes (**table 1**)  Genomic Regions Showing the Strongest Signals of Positive Selection in the Himalayan PopulationsEPAS1EGLN1HLA-DQB1/HLA-DPB1ANKHRP11-384F7.2 AC068633.1ZNF532COL4A4SLC52A3MKL1GRB2
Genes (8): ANKH, COL4A4, EGLN1, EPAS1, GRB2, MRTFA, SLC52A3, ZNF532
